Paper: PMC10870120
Gene lists read by software from the paper's tables and supplementary files (Rummagene). Names were converted to human gene symbols, whatever the organism studied; row order is not kept.

Column: ccr-23-2693_supplementary_data_2_suppds2.xlsx-Table_S2-Supplementary_Table_2
Genes (38): ABL1, ALK, AR, AURKB, BCOR, BCR, BTK, CCND2, CDH1, CDKN2C, CTCF, DDR2, EPHB4, FGF14, FGFR4, GATA4, HDAC1, IKBKE, JUN, MAP3K1, MERTK, MSH6, NBN, NPM1, PDGFRB, POLD1, PRKN, PTEN, RAD51D, RET, RICTOR, RSPO2, SF3B1, SOX2, SYK, TENT5C, TSC1, XRCC2

Column: ccr-23-2693_supplementary_data_2_suppds2.xlsx-Table_S2-Unnamed_1
Genes (38): ACVR1B, ARAF, AXIN1, BCORL1, BRAF, CCND3, CD74, CDK12, CEBPA, CTNNA1, DIS3, ERBB2, FANCA, FGF19, FH, GATA6, HGF, IKZF1, KDM5A, MAP3K13, MET, MSH2, MST1R, NF1, NRAS, PARP1, PDK1, POLE, PTPN11, RAD52, RNF43, ROS1, SDC4, SGK1, SOX9, TBX3, TSC2, ZNF217

Column: ccr-23-2693_supplementary_data_2_suppds2.xlsx-Table_S2-Unnamed_2
Genes (37): AKT1, ARFRP1, AXL, BRAF, BRCA1, CCNE1, CDK4, CHEK1, CTNNB1, DNMT3A, ERBB3, ETV4, FANCC, FGF23, FLCN, GNA11, HNF1A, INPP4B, KDM5C, KRAS, MAPK1, MITF, MTAP, MYC, NF2, PARP2, PIK3C2B, PPARG, PTPRO, RAD54L, ROS1, SLC34A2, SMAD2, SPEN, TEK, TYRO3, ZNF703

Column: ccr-23-2693_supplementary_data_2_suppds2.xlsx-Table_S2-Unnamed_3
Genes (38): AKT2, ARID1A, BAP1, BRCA1, BRCA2, CALR, CD22, CDK6, CHEK2, CUL3, DOT1L, ERBB4, ETV5, FANCG, FGF3, FLT1, GNA13, HRAS, IRF2, KDM6A, LTK, MCL1, MKNK1, MTOR, NFE2L2, NOTCH2, NT5C2, PARP3, PIK3C2G, PPP2R1A, QKI, RAF1, RPTOR, SMAD4, SPOP, TET2, TMPRSS2, U2AF1

Column: ccr-23-2693_supplementary_data_2_suppds2.xlsx-Table_S2-Unnamed_4
Genes (35): AKT3, ASXL1, BARD1, BRCA2, CARD11, CDK8, CIC, CUL4A, EED, EGFR, ERCC4, ETV6, FANCL, FGF4, FLT3, GNAQ, HSD3B1, IRF4, KDR, LYN, MDM2, MLH1, MUTYH, NFKBIA, NTRK1, PAX5, PIK3CA, PPP2R2A, RAC1, RARA, SDHA, SMARCA4, SRC, TGFBR2, VEGFA

Column: ccr-23-2693_supplementary_data_2_suppds2.xlsx-Table_S2-Unnamed_5
Genes (36): ALK, ATM, BCL2, BRD4, CASP8, CD70, CDKN1A, CREBBP, CXCR4, EGFR, ERG, EWSR1, FAS, FGF6, FGFR1, FOXL2, GNAS, ID3, IRS2, KEAP1, MAF, MDM4, MPL, MYC, NKX2-1, NTRK2, PBRM1, PIK3CB, PRDM1, RAD21, RB1, SDHB, SMARCB1, STAG2, TIPARP, VHL

Column: ccr-23-2693_supplementary_data_2_suppds2.xlsx-Table_S2-Unnamed_6
Genes (34): ALOX12B, ATR, BCL2L1, BRIP1, CBFB, CD79A, CDKN1B, CRKL, CYP17A1, EP300, ERRFI1, EZR, FBXW7, FGFR1, FGFR2, FUBP1, GRM3, IDH1, JAK1, KEL, MED12, MRE11, NOTCH1, NSD2, NTRK3, PDGFRA, PIK3R1, PRKAR1A, RAD51, RBM10, SDHC, SMO, STAT3, TNFAIP3

Column: ccr-23-2693_supplementary_data_2_suppds2.xlsx-Table_S2-Unnamed_7
Genes (34): ATRX, BCL2L2, BTG1, CBL, CD79B, CDKN2A, CSF1R, DAXX, EPHA3, ESR1, FGF10, FGFR2, FGFR3, GABRA6, GSK3B, IDH2, JAK2, KIT, MEF2B, MSH2, MYB, MYCN, NOTCH2, P2RY8, PIM1, PRKCI, RAD51B, RAF1, REL, SDHD, SNCAIP, STK11, TNFRSF14, WT1

Column: ccr-23-2693_supplementary_data_2_suppds2.xlsx-Table_S2-Unnamed_8
Genes (37): APC, AURKA, BCL6, BTG2, CCND1, CDC73, CDKN2B, CSF3R, DDR1, EPHB1, EZH2, FGF12, FGFR3, GATA3, H3-3A, IGF1R, JAK3, KIT, KLHL6, MAP2K4, MEN1, MSH3, MYD88, NOTCH3, NUTM1, PALB2, PDGFRA, PMS2, PTCH1, RAD51C, RARA, RET, SETD2, SOCS1, SUFU, TP53, XPO1

Column: ccr-23-2693_supplementary_data_2_suppds2.xlsx-Table_S3-Supplementary_Table_3; ccr-23-2693_supplementary_data_2_suppds2.xlsx-Table_S3-Unnamed_3
Genes (12): ALK, BRAF, EGFR, FGFR1, FGFR2, FGFR3, NTRK1, NTRK2, NTRK3, RET, ROS1, TMPRSS2

Column: ccr-23-2693_supplementary_data_2_suppds2.xlsx-Table_S3-Unnamed_1
Genes (111): ADCK2, AGAP1, AGAP3, AGK, AHCYL1, AKAP9, ALK, ARHGEF11, ATE1, BABAM2, BAG4, BCAN, BICC1, BRAF, CASP7, CCDC186, CCDC6, CD74, CIT, CLIP4, CSGALNACT2, CTNNA3, CUL1, DCBLD1, DCTN1, DDX21, DENND2A, DSCAM, EGFR, EML4, ERC1, ERG, ESRP1, ETV1, ETV4, ETV5, ETV6, EZR, FAM53A, FGFR1, FGFR2, FLACC1, FOXP1, G3BP2, GOPC, HIP1, INA, IRF2BP2, JAKMIP1, KCTD1, KDM7A, KIAA1217, KIAA1549, KIF5B, KLC1, LANCL2, LETM1, LETM2, LMNA, LUC7L2, MAD1L1, MAEA, MKRN1, NCOA4, NOL4, NRAP, NRBF2, NRF1, NSD2, PAH, PAWR, PEAR1, PHLDB2, PLAG1, PLEKHA1, PLEKHA5, PLPP4, POC1B, PPP1CB, RASGEF1A, RELCH, SDC4, SHROOM3, SHTN1, SLC34A2, SLC35F1, SLC45A3, SLMAP, SND1, SORBS1, SPTBN1, SQSTM1, STRN, TACC1, TACC2, TACC3, TMEM178B, TMPRSS2, TP53, TPM3, TPR, TRIM24, TRIM33, TRIM8, TTC28, VCL, VOPP1, VSTM2A, WAC, ZC3HAV1, ZMYM4

Column: ccr-23-2693_supplementary_data_2_suppds2.xlsx-Table_S3-Unnamed_4
Genes (28): AGK, ALK, ATE1, BICC1, BRAF, CCDC6, CD74, DCBLD1, EGFR, EML4, ERG, ETV1, ETV4, ETV5, EZR, FGFR2, GOPC, KIAA1549, KIF5B, MKRN1, NCOA4, RAD51, SEPTIN14, SLC45A3, SND1, TACC2, TACC3, ZC3HAV1

Column: ccr-23-2693_supplementary_data_2_suppds2.xlsx-Table_S4-Supplementary_Table_4
Genes (15): ALK, AR, BRAF, CTNNB1, EGFR, FGFR2, FGFR3, MYB, MYC, NOTCH3, NTRK1, RAF1, RET, ROS1, TMPRSS2
